Gene lists read by software from the paper's tables and supplementary files (Rummagene). Names were converted to human gene symbols, whatever the organism studied; row order is not kept.

Genes (20): AHSG, ANTKMT, APOC2, APOC3, C4BPA, CCDC3, CLEC3B, COMP, COX18, DKK1, FAM53C, FMOD, GDF15, HBG1, MTHFD2L, PLIN2, PRELID1, PRELP, SPON2, SRPX2
Column: tx5c00267_si_001.pdf-1-Gene_symbol

Genes (20): ANKRD13D, CCBE1, CLIC3, COL1A1, COL1A2, COL3A1, DPYD, ITLN1, LYRM2, MRPL30, MRPL34, MRPL54, MTERF4, NFU1, RAB3A, RFLNA, SOX6, TMEM100, TXN2, ZNF428
Column: tx5c00267_si_001.pdf-2-Gene

Paper: PMC12820961
